Paper: PMC5097071
Source: Rummagene, which extracts columns of genes from supplementary tables. Genes are given as human symbols even where the study used another organism, and not in the table's order.

Column: leu2016102x19.xls-Supp_table_S4-Unnamed_3
Caption: Click here for additional data file
Genes (65): POLE, CHCHD2, ACO1, PUS7, RPS27L, GGCT, ACAT2, PYGL, SCLY, RTRAF, LPCAT2, NUDT19, BAZ1A, MTAP, CNOT11, ELAC2, HACD3, TIA1, TRA2A, WDHD1, ABHD14B, SLC27A2, GMPR2, DARS2, PRPSAP2, MDH2, HIBADH, GOT2, WDR55, DDX31, RPA1, FSCN1, RTCB, HDAC4, RABGGTA, CHD1L, PCK2, CGAS, ATAD3B, COMT, TRA2B, NIPSNAP2, PTBP3, EPB41, GNPDA1, ACAT1, TARS2, PAFAH1B1, IDH3A, ADPGK, GNPNAT1, GLO1, EIF5A, STAT5B, PAFAH1B3, GUSB, PRPF4, EXOSC3, SBDS, PFAS, ITPA, DDX1, RPL7L1, NCOR1, COQ9

Column: leu2016102x19.xls-Supp_table_S4-Unnamed_7
Caption: Click here for additional data file
Genes (21): ALDH3A2, OGFOD1, IDH3A, TXN, SLC25A12, SOD2, CRYZ, DHODH, ERO1A, GSTK1, POR, DHRS7, TMX2, ACADVL, HIBADH, TMX1, NQO1, QSOX2, HSD17B7, MDH2, DHCR7

Column: leu2016102x19.xls-Supp_table_S4-Unnamed_11
Caption: Click here for additional data file
Genes (27): GTF2I, ELP1, CPT1A, POLR2G, CRYZ, FKBP4, FKBP15, SOD2, CENPV, NDUFAF2, RAD23B, UNC45A, TOR1A, BLM, SRP54, DNAJA2, CAPG, PSMD5, PDIA4, PML, ERO1A, FKBP3, MSTO1, STOM, CDK9, PPIB, COTL1

Column: leu2016102x19.xls-Supp_table_S4-Unnamed_15
Caption: Click here for additional data file
Genes (79): PELP1, PLCG2, CUTC, UBE2T, ANPEP, PIK3AP1, STAT5B, PSMB3, LAT2, RAB14, PTPRC, SNX6, VAV1, PSMB1, ALS2, PSMB8, DBN1, MYBBP1A, PML, GLG1, C1QBP, PSMA4, SLC25A4, SATB1, ACAP1, ESYT2, FLII, PSMA7, ISG15, ARIH1, HLA-C, WDFY4, EIF2AK2, RACGAP1, PFN1, SMC2, SRI, APOBEC3C, PSMA3, IREB2, IST1, OGFR, NCAPD2, SH3BP1, ANXA6, GMFG, SAMD9, ABCF2, NCAPG, PSMB2, SLC25A24, ADA, VPS4A, NDRG3, SCRN1, ATP2A3, PSMB6, SCFD1, CUL2, STRBP, DUSP12, PSMB4, NCAPH, PSMB5, IPO4, WDR18, SLC25A13, INPP5D, BTK, PSMB7, HLA-A, UHRF1, SEC23A, CLUH, USP10, PLEC, CD44, NUSAP1, KTN1

Column: leu2016102x19.xls-Supp_table_S4-Unnamed_19
Caption: Click here for additional data file
Genes (23): PSMA3, PSMB3, CTSC, PSMB6, PSMA4, ECPAS, PSMA6, PSMB1, PSMB4, PSME1, DPP7, PSMB2, PSMB8, PSMA2, PSMB5, PSMC6, PSMA1, PSME2, CTSS, PSMB7, CASP2, PSMA7, PSMD5

Column: leu2016102x19.xls-Supp_table_S4-Unnamed_23
Caption: Click here for additional data file
Genes (10): NOP9, GPATCH4, CPNE1, TSLIG3B, FOCAD, LUC7L2, TEX10, GLOD4, NPC2, RBM33

Column: leu2016102x18.xls-Supp_table_S5-Unnamed_3
Caption: Click here for additional data file
Genes (58): PFAS, STS, RPIA, PDHB, SHMT1, DAD1, HADHB, ECH1, DDOST, PMPCB, AK4, GLDC, RPN2, SUCLG1, PRPS2, OAT, NAGK, SUCLG2, ACSF3, DPP7, ECI1, PDHA1, ACADVL, SMCHD1, PRPSAP2, IMPDH1, GOT2, MTHFD2, RPN1, CNDP2, PAPSS1, B4GALT3, GLB1, SCPEP1, ACLY, CARS2, STAT5A, GFPT1, ME2, GBE1, PYCR2, ELAC2, IVD, ACSF2, CERS2, ACSS1, GLS, GPT2, PDIA5, STT3A, QDPR, ADI1, HADHA, HIBCH, MARS2, HDLBP, PGLS, AGK

Column: leu2016102x18.xls-Supp_table_S5-Unnamed_7
Caption: Click here for additional data file
Genes (23): BAX, RCSD1, CORO1A, CHAMP1, IRAG2, TUBGCP2, USO1, LCP1, RIF1, PAFAH1B1, ITSN2, PACSIN1, TWF2, SPTBN1, FLNB, MSN, CAPG, ARPC5L, TES, EZR, MYO1D, ARPC1B, SUN2

Column: leu2016102x18.xls-Supp_table_S5-Unnamed_11
Caption: Click here for additional data file
Genes (58): PHB1, CARS2, ACTL6A, MRPS9, HNRNPA3, H1-4, PRKRA, CBFB, MARS2, NUCLEOLIN, PSPC1, CPSF3, UHRF1, CUL4A, H1-5, DCPS, SND1, MYBBP1A, RBM26, TACO1, GTF2I, RNH1, ARNT, TOP2B, HBS1L, NOL6, PUS7, RRM2, TRA2B, PREB, RPA1, CBX5, TOP2A, SMARCD2, MRPS15, PPIG, LONP1, USP39, POLDIP2, SYNCRIP, BAX, RBM3, PRPF31, DDX23, BPTF, RRP1B, RPRD1B, QKI, HNRNPUL1, RIOX2, USP28, ZMYM2, IL16, RB1, CNP, RPUSD2, LIG3, IRF4

Column: leu2016102x18.xls-Supp_table_S5-Unnamed_15
Caption: Click here for additional data file
Genes (10): FLNB, S100A11, DPYSL2, FXR1, HCLS1, VAV1, LGALS3, MAGED2, IKZF3, CTBP1

Column: leu2016102x18.xls-Supp_table_S5-Unnamed_19
Caption: Click here for additional data file
Genes (72): AGFG1, RCC2, USP5, CNPY3, HYOU1, GIGYF2, UBA2, TXNDC5, ERP29, PLCG2, PAK2, FKBP11, RASA3, STK10, GNG7, SRPRA, MTDH, MKI67, MYO1G, PRDX3, PRKCD, C1QBP, SAMD9, LRRC59, INPP5D, SNX18, M6PR, GSTP1, DNAJC1, NBAS, TM9SF2, SLC25A20, TPP2, TIMM44, CSK, DDX42, ACAP1, NHERF1, RNF213, SAE1, CLIC1, FKBP5, ATP2A3, LEMD3, CLPX, CORO7, TRIM25, TIMM50, YWHAQ, CTSD, MAP2K3, PPP1R7, ERLEC1, GNA13, IGF2R, PDIA4, IPO5, CD48, CD44, SRPRB, PPP1R12A, ATP13A1, SGTA, PRKCB, TRIP12, GOLPH3L, S100A4, NUP153, NUP210, PTPN6, CRLF3, PIP4K2A

Column: leu2016102x18.xls-Supp_table_S5-Unnamed_23
Caption: Click here for additional data file
Genes (7): USP28, CUL4A, SFN, IFI16, BAX, BCLAF1, CUL3

Column: leu2016102x18.xls-Supp_table_S5-Unnamed_27
Caption: Click here for additional data file
Genes (10): WDFY1, RAVER1, THYN1, METTL13, PRUNE1, ALDH16A1, LUC7L2, CCDC51, ALYREF, RDH13

Column: leu2016102x15.xls-Supp_table_S2-Unnamed_3
Caption: Click here for additional data file
Genes (113): MPI, GCLM, HMOX2, ACOT2, WDHD1, TST, CKMT1A, QPRT, GALE, BLVRB, ASNS, TXNL1, HSD17B10, IDH1, PRMT7, MTHFD1, PIN4, PYCR3, ENO3, RIOX1, HAGH, RPE, GGT1, GOT1, UBA3, ACAA1, PLOD1, FH, HK2, POP1, UQCRC2, CHD1L, ACOT9, PIR, FECH, APRT, RIOX2, TALDO1, ALDOC, HSD17B4, PFKP, PGP, STAU1, ACOT7, CHD8, MACROD1, BOP1, ACSL4, ASS1, MPG, ACOT13, PGK1, UQCRQ, NIT2, CLYBL, DECR1, HPDL, CRYZ, PCK2, NDUFA6, UROD, ARF6, NSDHL, EEFSEC, RARS1, ABCD1, SPR, PAIP1, PTER, PELO, PHGDH, NAMPT, DHODH, MCCC1, PPOX, FHIT, DDX24, POFUT1, NAXE, NDUFS7, UQCRC1, GAMT, DHX29, NIT1, CD38, NAA15, L2HGDH, ETFDH, NIF3L1, DDX50, EIF5, GAA, GFUS, RCOR3, GNL3, GK, MARCKS, BLVRA, GPD1L, PHF6, UMPS, FAHD1, MGAT3, SORD, NLN, SETD7, PARP2, TKT, APMAP, GMPS, CYC1, AMDHD2, NUDT16

Column: leu2016102x15.xls-Supp_table_S2-Unnamed_7
Caption: Click here for additional data file
Genes (24): TXNRD2, PRDX5, PRDX2, PRDX4, APEX1, PDIA3, CYB5R1, SOD1, SQOR, MPST, NQO1, CLIC2, TXNL1, GPX1, RDH11, PSMB4, PRDX1, GRHPR, CBR1, GSTM1, SCO2, ESD, GPX4, PRDX6

Column: leu2016102x15.xls-Supp_table_S2-Unnamed_11
Caption: Click here for additional data file
Genes (108): ANXA4, SNX27, ATG3, NPTN, PSMA4, VAPB, TMEM205, TIMM9, VDAC2, CARHSP1, PSMA3, NFKB2, SNX6, GPAA1, HLA-DRA, HLA-DRB1, UTS2, PDIA3, CSE1L, COMT, PSMB1, TIPRL, ERGIC1, EXOC4, PSMB5, RGS10, SLC3A2, PSMB3, VDAC1, NDRG1, ATP1A3, ITGB1, TFG, LGALS1, RAB14, PSMB4, PGRMC1, CD47, STIM1, UNC93B1, NUTF2, BSG, SNX12, ABHD12, ATP2B4, SLC12A4, CHMP4A, SLC2A1, LANCL1, LMNA, ABCD1, TBC1D10B, VRK1, ATP1B3, GPX1, PBXIP1, SCFD1, TOMM70, PPIF, LGMN, SRI, SCAMP3, SEC23A, PSMB2, PIGS, ICAM1, AP1S2, SPTBN1, HEBP1, DYNC1H1, KARS1, SLC7A5, HSP90AA1, EIF2S1, ARL3, RTN4, NBEAL2, AP2A2, SLC1A5, SLC7A1, CLIC4, PPP2R5D, VAC14, CAMK1D, DEPTOR, SLC1A4, LSP1, SCAMP1, VDAC3, ACTR1B, BCAP31, PSMA7, PIGT, RHOT2, RASA3, APOO, RAB2A, PLXNB2, ATP1A1, STT3B, DAD1, HLA-DPA1, PSMB6, PLP2, KTN1, PSMB7, EIF2AK2, BST2

Column: leu2016102x15.xls-Supp_table_S2-Unnamed_15
Caption: Click here for additional data file
Genes (53): COTL1, FAF2, TUBB3, DYNC1LI1, TOR1AIP1, CCT7, CCT5, RAP1A, VAPB, EMD, MVP, CTTN, HSP90AA1, JSRP1, HSPB1, PLEC, IQGAP2, FKBP3, EML2, UNC45A, BAG3, BAG2, EIF2AK2, SMAD2, FIS1, TUBB4A, PPID, ARPC1A, PLOD3, AHSA1, DSTN, JCHAIN, CSRP3, LIMD1, HSPA1A, NDC80, SBDS, NDUFS7, VCL, FNDC3B, TUBA4A, PPIF, PSMD5, CHORDC1, DNAJA3, STIP1, HSPH1, SCO2, NCK1, ARF6, PPP2R1B, SERPINH1, FRMD6

Column: leu2016102x15.xls-Supp_table_S2-Unnamed_19
Caption: Click here for additional data file
Genes (19): PSMB1, PSMB7, CACYBP, PSMA2, SUGT1, PSMA4, PSMB4, AFG3L2, PSMD5, PSMB2, PSMA7, PSMA1, PSMB6, PSMB3, PSMA3, SDF2L1, PSMB5, PSMA5, RNPEP

Column: leu2016102x15.xls-Supp_table_S2-Unnamed_23
Caption: Click here for additional data file
Genes (14): TEX264, ABHD11, PM20D2, ASMTL, MIX23, HSDL2, DGLUCY, CLPTM1L, LRRC40, FAM162A, TIMM29, FAHD2A, TSLIG3A, MBLAC2

Column: leu2016102x17.xls-Supp_table_S4-Unnamed_3
Caption: Click here for additional data file
Genes (109): WDHD1, POLR1G, NMT1, AKR1A1, BOP1, HMGN5, RRS1, HMGCS1, PHF6, MCTS1, PLOD3, LDHB, IDH3G, NAMPT, RPRD1A, ACOT7, ATP1A1, RAD50, CDV3, ENO1, GTPBP4, EIF5, GYG1, ALG5, ISG20L2, SBDS, FMR1, CYCS, DHX29, MTHFD1, ATP2A2, HSD17B4, NAA50, NAA10, TRMT6, ATP6V0C, GNL3, HMGB3, CYC1, POLB, DCXR, EIF5B, NIT1, GNL2, NAXE, NAA15, UQCRB, MPI, GMPS, PGK1, RARS1, ENO2, GEMIN4, ITPA, TRIP13, UCK2, PTGES3, BLVRB, HSPB1, MCCC2, HTATSF1, UMPS, STRAP, FH, KARS1, UQCRC1, PSPH, UQCRC2, WDR12, GYS1, RDH11, NARS1, ALG9, AIMP1, ATP2B4, QPRT, AARSD1, GOT1, PRMT5, BLVRA, POP1, HK2, ASNS, ALDOC, DDX18, DDX20, PFKP, CMBL, LTA4H, EEFSEC, ATP1B3, WDR77, PGM2, ETFDH, ENO3, DDX24, PNPO, RENBP, PSAT1, GSTO1, NIT2, TARS1, ALDOA, POR, COX4I1, AK2, G6PD, RPF2, UAP1

Column: leu2016102x17.xls-Supp_table_S4-Unnamed_7
Caption: Click here for additional data file
Genes (14): TXNL1, PRDX1, G6PD, NQO1, CRYZ, PYCR1, PRDX4, SQOR, PDIA3, CBR1, NUDT1, PRDX5, MGST1, SOD1

Column: leu2016102x17.xls-Supp_table_S4-Unnamed_11
Caption: Click here for additional data file
Genes (39): CCT5, MYH9, HSPA1A, FLNA, PPID, PLEC, HSPH1, TCP1, VAPB, FKBP3, SERPINH1, INF2, TOR1AIP1, STIP1, HSPB1, PFDN2, DBN1, CCT6A, VCL, LMNA, CCT3, EMD, PFDN5, VBP1, ST13, PTGES3, NDUFAF2, BCAP31, CCT2, CCT7, CHORDC1, AHSA1, CCT4, HSPA4, TUBB4A, CCT8, RDX, PPP2R1B, HSP90AA1

Column: leu2016102x17.xls-Supp_table_S4-Unnamed_15
Caption: Click here for additional data file
Genes (85): JSRP1, TMEM201, ABCE1, ANXA5, RTN4, IQGAP1, NDRG1, STIM1, PSMB5, NSF, PSMA4, PSMA3, HDGF, PSMB1, PSMB4, CUL2, YWHAG, ATP6V0C, PGRMC2, DGKH, ANXA11, TP53BP1, MARK3, SLC1A4, TFG, PSMB7, YIPF5, RAB2A, VRK1, RAB14, LSP1, ACTR1A, MYD88, SEC23A, LNPEP, PSMA7, ERAP2, STAT1, TOMM70, SNX27, ARHGAP4, RAB39B, ABCB1, ERGIC1, NPEPPS, VAC14, RAB11B, PSMB2, LGALS1, IQGAP2, SNX6, TRAM1, IPO11, SRP54, PRKAA1, VIM, CAST, SLC3A2, SLC25A22, DYNC1H1, SNX2, DCTN1, ICAM1, VPS26A, VAPB, SMC2, KPNB1, KTN1, CAMK1D, DNM1L, PDLIM5, NFKB2, EXOC4, HLA-DRB4, OGFR, VDAC2, TBC1D13, SLC7A5, AIP, KARS1, VDAC3, PPP2R5E, CCDC86, PSMB3, TNPO1

Column: leu2016102x17.xls-Supp_table_S4-Unnamed_19
Caption: Click here for additional data file
Genes (22): NLN, PSMB1, PSMA3, PSMB3, ERMP1, PREP, PSME1, PSME2, PSMB4, SUGT1, UBE2O, METAP2, PSMA2, RNPEP, PSMA1, CACYBP, ARIH1, PSMB5, PSMB7, PSMA4, PSMB2, PSMA7

Column: leu2016102x17.xls-Supp_table_S4-Unnamed_23
Caption: Click here for additional data file
Genes (14): CSRP1, LACTB2, DPCD, TMEM205, LRRC40, ASMTL, FAHD2A, PM20D2, CYRIB, ABHD11, TSLIG3B, ZNF280C, FAM50A, FAM162A

Column: leu2016102x16.xls-Supp_table_S3-Unnamed_3
Caption: Click here for additional data file
Genes (45): USP5, PFAS, ACSS1, AMPD2, METAP2, PFKM, QDPR, COASY, ACADS, CNP, PCCA, PRUNE1, ACADVL, BLMH, B4GALT3, ADI1, MAN2B1, SAE1, GAPDH, SCPEP1, CNDP2, MANEA, NAGK, MAT2B, HMBS, SAMHD1, BCAT2, PGLS, ACLY, NT5C, ACSF2, ECH1, ASAH1, ACACA, GNS, SHMT1, IVD, PRPSAP2, SHMT2, PAPSS1, UBA2, TPI1, FDXR, GALK2, HSD17B7

Column: leu2016102x16.xls-Supp_table_S3-Unnamed_7
Caption: Click here for additional data file
Genes (21): STMN1, PACSIN1, GOLPH3L, CORO1C, FNBP1, FLNB, MYO1D, MPRIP, CORO1A, CORO7, EZR, ACTN4, ADD1, TMPO, WAS, CUL3, PDLIM1, LARP4, CAPG, PFN1, MFAP1

Column: leu2016102x16.xls-Supp_table_S3-Unnamed_11
Caption: Click here for additional data file
Genes (13): CCM2, DPYSL2, PIH1D1, DCAF7, VAV1, USP36, BAG6, ARNT, CSK, HMGB2, MCL1, IKZF3, INPP5D

Column: leu2016102x16.xls-Supp_table_S3-Unnamed_15
Caption: Click here for additional data file
Genes (62): DEK, H1-5, PPP1R9B, C1QBP, WBP11, LPXN, CUX1, UTP20, ILF2, RNMT, ZNF787, IL16, LRRFIP1, GCN1, MSI2, SUZ12, ENY2, BCAT2, TCEA1, GTF2I, RECQL, MRPL1, CHCHD2, PRP4K, H2AZ1, SRSF9, FLII, DDX23, MYBBP1A, TOP2A, HNRNPD, RPA2, POLR2A, IFI16, UTP23, MED1, HNRNPA1, FTSJ3, RRP1B, ZRANB2, CBX5, SART1, SRSF1, SPEN, SART3, NME1, DCPS, NOLC1, TAF15, ELAC2, POLDIP3, SMARCD1, DDX42, LSM4, SCAF11, TSFM, PHB1, NOP2, TACO1, STAT5B, MEPCE, FXR2

Column: leu2016102x16.xls-Supp_table_S3-Unnamed_19
Caption: Click here for additional data file
Genes (89): ATP2A3, CNPY3, OSBP, CD44, XPOT, HCLS1, PPP1R7, TXNDC17, MYH10, CTSS, NHERF1, COXFA4, OSBPL8, NFKB1, ACAP1, PPP6R1, DERL1, SLC5A6, PTPN7, TMED2, SAMD9, PTPN6, MYO1G, PAK2, RAB5C, DNAJC7, DNM2, TMED3, DNAJC19, PPP1R10, MKI67, NLE1, SLC25A11, M6PR, ARHGAP1, SRPRA, YWHAQ, SDAD1, SEC24A, PRKAR1A, ARHGDIB, NECTIN1, FKBP11, PCBP2, AKAP1, TRIM25, HYOU1, G3BP2, MAP2K2, PSMD3, LRRC59, CCNT1, CERT1, GNA13, PSME3, GRK2, MTDH, LIG3, TIMM44, IK, GNG7, GRB2, USO1, STT3A, TNPO2, UBL5, TMED10, STK10, LIG1, PACS1, ERAP1, PREB, PSMD8, PTPN11, CSTB, RAC2, VAMP8, PPP1R12A, SART1, TMED1, SEC24D, ATP13A1, LASP1, TMED5, FKBP5, ERP29, FOXRED1, SRPRB, IRAG2

Column: leu2016102x16.xls-Supp_table_S3-Unnamed_23
Caption: Click here for additional data file
Genes (8): BCLAF1, NLRP2, CASP10, PDCD4, PGAM5, TRADD, DIABLO, DNASE2

Column: leu2016102x16.xls-Supp_table_S3-Unnamed_27
Caption: Click here for additional data file
Genes (15): SPRYD4, CCDC47, RAVER1, ALYREF, SMARCA4, GATD3, ISOC2, IRGQ, SMU1, MYG1, ZC3H4, BOD1L1, OSTC, ALDH16A1, OCIAD2

Column: leu2016102x20.xls-Supp_table_S3-Unnamed_3
Caption: Click here for additional data file
Genes (34): ATP6V1H, CMPK1, ATP5PD, PGP, ACACA, NFKB1, HMGCS1, ACSL1, ATP6V1B2, FABP5, PPAT, ECI2, AKR1A1, ENOPH1, LBR, FDPS, ATL3, GALNT2, PDXDC1, UAP1, ASAH1, ME1, OXCT1, PNPO, ATP5PB, ATP6V1A, BPNT1, PAPSS1, UGDH, NANS, DBT, NIPBL, GNB4, ATP1A1

Column: leu2016102x20.xls-Supp_table_S3-Unnamed_7
Caption: Click here for additional data file
Genes (12): STMN1, TES, FLNA, PLS1, ADD1, CAPN2, TPM3, TUBA4A, PLEK, WDR1, CAPZA2, TMEM33

Column: leu2016102x20.xls-Supp_table_S3-Unnamed_11
Caption: Click here for additional data file
Genes (40): NCBP1, HMGB2, SMARCA2, TRIP13, HINT1, MRPL3, EIF5, EIF4A2, LSM1, TCEA1, MRPS7, TARS1, MRPL9, MRPL16, PABPC4, PSPC1, ZC3H14, MRPL1, MRPL41, MRPL19, MRPL49, GSPT2, MRPL38, MRPL39, EIF2A, RPA3, MRPL45, PAPOLA, MRPL15, MRPL23, MRPL37, CCNK, DDX24, SUB1, TMA16, CTNND1, HNRNPLL, ACTL6A, ETF1, WARS1

Column: leu2016102x20.xls-Supp_table_S3-Unnamed_15
Caption: Click here for additional data file
Genes (64): SWAP70, NDRG1, ITGB1, KLC1, CASP3, TOMM34, SRPRA, DBNL, PDCD6IP, PPP1R27, SQSTM1, ANXA5, ANXA1, GOLPH3, LAMTOR1, ATP1B3, ATP6V1G1, LZTFL1, ERP44, ATP5PD, AP3B1, EFHD2, HSP90AA1, ATG7, SEC24D, NUDCD2, NAPA, SRPRB, GRK2, PDCD6, VRK1, AP2M1, ZNF622, MIA3, TSG101, SLC16A3, PPP2CB, HSPA4L, SEC31A, PDCD5, UNC119B, LRPAP1, DYNC1H1, DYNC1I2, G3BP2, ITGA5, LGALS1, CTSG, HMMR, TTC1, ARFIP1, DNAJC3, MPP1, LNPEP, CLGN, RAB32, USO1, ACBD3, ATP5PB, CPT2, MCU, ASPSCR1, DYNC1LI1, SYK

Column: leu2016102x20.xls-Supp_table_S3-Unnamed_19
Caption: Click here for additional data file
Genes (16): PGD, UGDH, PYCR2, AKR1A1, MPO, IMPDH2, NNT, ME1, BDH1, P4HB, FTL, PNPO, ACAD9, CBR1, GPD1L, NCF4

Column: leu2016102x20.xls-Supp_table_S3-Unnamed_23
Caption: Click here for additional data file
Genes (10): OCIAD1, VWA8, NOL6, CZIB, LUC7L, DGLUCY, HPF1, MYG1, WDR70, NT5DC1
